Paper: PMC3644490 (part 2 of 2)
Source: Rummagene, which extracts columns of genes from supplementary tables. Genes are given as human symbols even where the study used another organism, and not in the table's order.

Column: 1471-2164-14-275.nxml--Gene_symbol
Caption: mechanism. Thirty-four integrin pathway genes were significantly associated with both Banff 1 and Banff 2&**3**  An ANOVA analysis of integrin pathway genes significantly differentially expressed between CAN/IFTA Banff 0 (no CAN/IFTA), Banff 1 (mild CAN/IFTA) and Banff 2,3 (moderate severe CAN/IFTA)Integrin subunitsITGA1ITGA2ITGA6ITGA9ITGADITGAMITGAVITGB1ITGB2ITGB3ITGB5ITGB6ITGB8Integrin signaling pathway molecules associated with all grades of CANPTENPTENP1Integrin signaling pathway molecules associated with mild and moderate CAN but cannot distinguish mild from moderate CANACTBACTR2ACTR3ACTR3BARF4ARF6ARPC1AARPC2ARPC4ARPC5CAPN10CAPN6CRKLGRB2KRASMYLKNRASPAK2PAK7PIK3C2APIK3C3PIK3CAPIK3CBPIK3R3PPP1CBPPP1CCPPP1R12AROCK1RRAS2SOS2TLN1TSPAN3TTNWIPF1Integrin signaling pathway molecules specifically associated with moderate CANARF1ARPC1BARPC5LCAPN7GIT1ILKITGB3BPMLCKNCK2PAK3PIK3C2BPIK3CDPIK3CGPIK3R1PPP1CAPPP1R12BSOS1TSPAN4TSPAN5WASL
Genes (67): ITGB5, PAK2, ACTR2, GRB2, ARPC5, SOS2, PIK3CA, ITGA9, CAPN6, ITGB3, NRAS, ITGB6, ARPC2, PTEN, NCK2, PPP1CC, PIK3CG, ITGA6, CRKL, ARPC5L, ITGB1, PPP1CB, SOS1, MYLK, ITGB2, CAPN7, TTN, PAK5, ILK, ARF1, PAK3, PIK3R1, CAPN10, TSPAN4, KRAS, ACTR3, PPP1CA, ITGA2, GIT1, TLN1, ITGAM, ITGAV, ITGAD, TSPAN3, ACTR3B, PIK3R3, ITGB8, ITGB3BP, ITGA1, RRAS2, PIK3C2B, ARPC1B, PIK3C2A, WIPF1, PPP1R12A, ROCK1, PPP1R12B, ARF6, WASL, PIK3C3, ARPC4, ACTB, TSPAN5, ARPC1A, ARF4, PIK3CB, PIK3CD

Column: 1471-2164-14-275-S2.xlsx-Sheet1-Unnamed_7
Caption: In the first comparison of Banff 0 (n = **2**)  Additional file 2CAN Banff 0 vs Banff 1  Click here for file
Genes (1129): ALOX5, NUDT21, DCPH1, NSG1, CYRIB, USP32, DENND6A, GLIS3, SCIN, CTNND1, VEZT, NAP1L1, GIMAP6, IFNGR1, ELK3, MRC1, PROX1, TMX1, TUBA1A, SEC23A, PLA2G4A, TMTC3, RAB23, PTPN11, ZNF25, TPSAB1, ADAM9, CRLF3, ACBD3, BAZ1B, FUBP3, UBE3A, AKAP1, FIBIN, FAM13B, PCYT1B, DPYSL2, TMEM165, YIPF2, TANK, MORN4, ZMYM2, SLC35D3, S100PBP, RANBP6, SRPK2, PPP3CA, THUMPD1, GNAI1, KPNA2, PPP1CB, HLA-DRB1, BIRC2, ZNF281, CCT6A, CTBP2, PAPPA2, G3BP2, CARNMT1, TAGAP, KDSR, CST3, PLEKHG1, PDLIM5, CD59, PLSCR4, RCN1, GRB2, SPRY1, POGLUT1, DEGS1, EPHA5, BBS10, SPICE1, FLRT1, CPEB2, GRM1, FAM177A1, HSPB8, CTSS, SREK1IP1, ZNF146, WWC2, MBNL3, YAP1, ZNF117, ITGB8, EVA1C, PTPRC, LCP2, NT5DC1, TAP2, C3orf52, SGPL1, STS, ROCK1, DIP2B, CAMK2D, UGT2A3, FBXW7, ZNF292, TXNRD1, TCEAL4, CCNT2, BROX, MYO5A, CERT1, DPYD, TRIM24, SRGAP2C, NUB1, BCL10, CSF2RB, PPM1B, RPS2, OXR1, LAMC3, FAM117B, KRIT1, PIAS1, PAQR3, TAS2R40, CBFB, NR2F1, SLC6A16, LRP11, KDM4D, DSE, TBK1, RSF1, OTUD6B, UNC119B, GSTM4, RSL1D1, MCOLN3, CRTAM, FEM1B, AGPS, RP2, MDFIC, TICAM2, SSR1, PIK3C2A, SEMA6D, B4GALT5, TM2D1, EXOC6, SLMAP, PBRM1, CFHR5, NTRK2, CLIP4, HIF1A, PLCL1, SERBP1, PSMC1, SNAP23, PTPRE, AP3M1, GOLIM4, SLC39A10, ANP32E, FNDC3B, FZD1, PNMA2, SLC2A12, ZNF148, IFIH1, CDKN1B, EDNRB, RPE, TNFSF10, SEH1L, ARMC1, RORC, DCDC2, UBQLN2, CDC73, HPS3, KIAA1143, ARF4, ATAD1, VAPA, LASP1, TRPM7, ARL6IP5, RRP15, SIRT3, VAMP4, MESD, ACSS1, LACC1, IFI16, STRN3, LPCAT2, GCA, TOP2B, TAC1, USP38, CACNB4, ZNF687, STK17B, AHR, UBE2F, ATP2B1, CD177, TMEM47, TERF1, RGS4, SHQ1, DISC1, MTMR12, PRKAA1, FOXJ3, SLC25A40, SYT11, KCNQ1, FGL2, SMC1A, NIPAL3, RAB31, ANKRD13C, CADM1, PCMTD1, HOXA2, GALNT1, PDIK1L, PTPMT1, NSL1, MIGA1, BMI1, ICMT, ARIH2, SLC30A10, IKZF1, SYNCRIP, ABCE1, GRK5, ST6GALNAC5, PDS5A, TENT4B, ARID4B, DYRK1A, HS2ST1, SCYL2, GIMAP5, PHC3, C16orf54, AKIRIN2, TCTN2, RPS24, ELP3, POFUT3, PPHLN1, ZNF441, DERL1, SRSF10, LYPLA1, COMMD6, TMEM71, ALG2, DNAJC21, TSN, RAD23B, SAMD9, ALG13, CCDC82, ARHGAP5, RCHY1, ZFX, RAPH1, ZNG1A, STARD13, KLHL13, WAC, EIF4E, FGD4, GTF2H1, PICALM, EIF2S3, SNRPN, FBXO28, TMEM64, AMIGO2, PHF20, ACAP2, RIF1, HCLS1, TAC4, ARMCX3, CHMP4A, QNG1, ZNF496, TTC39B, CDH6, MMP25, FAIM, ARFGAP3, MS4A7, C5orf24, NUP160, ITGB5, TRPC7, TFAP2A, SORBS2, BBS7, DIMT1, TAB2, COMMD2, ABRACL, SNX3, MS4A4A, GALNT3, MOB1A, GABPA, KCTD1, MED13L, PELO, GSPT1, NOP58, EGFR, PTP4A1, OPN3, PLK4, KLHL28, FLI1, GLS, TMEM123, LAMP2, ZCCHC10, BAZ1A, DROSHA, NADK, TAF1, ITGA1, LARS1, SLC6A15, TXLNG, TVP23B, RNF11, LUC7L2, TLE1, WDR44, GARNL3, BLTP3A, KIF2A, NPAT, MAP3K5, NCKAP1, ATF2, HDHD5, RPRD1A, NUP58, SF3B3, GIMAP8, TEX36, CYP3A4, MYO1B, NR2F2, EVI2B, PABIR2, CNOT8, CLDN12, TMEM200A, SKAP2, ZNF200, SPTSSA, PAN3, ZNF468, DR1, LRP6, MYO1E, YTHDF3, DOCK4, CAPZA1, GASK1B, NDC1, DHX29, SGTB, SMARCA5, HNRNPD, STK35, THRB, IL20RA, ZNF623, RELL1, CSTF1, KDM2A, RAD17, SULT1C4, MPZL2, MYOF, SEMA6A, MPZL3, AFF4, GNG2, CHUK, RIN2, ATF1, MAP9, RNF138, COL4A1, MARK3, PREX1, H2BC17, RNASEL, FXR1, ETNK1, HAUS3, FAM135A, RNF180, MLNR, LARP7, COL8A1, MAD2L1, GATAD2A, CTTNBP2NL, SF3B6, IKBIP, SRSF8, C19orf12, MERTK, CAV1, PPP1R2, DKK3, HIPK1, EIF1AX, PGGT1B, CASP1, NEUROD1, MTF1, NUP153, PAK2, IPO7, CFHR1, ADAP2, LRATD1, CNTLN, MEX3C, RIOX2, ARL6IP6, DMWD, CD86, NAMPT, MAML3, QTGAL, PCDHB7, ZNF529, GNA13, WIPF1, HNRNPR, TMEM144, E2F3, TM9SF3, GNPTAB, FBXO8, SMAP2, GIMAP2, GSN, C16orf46, ZFAND5, NEDD1, TSLIG3B, STK17A, ZCWPW1, ZNF267, OSTM1, AASDHPPT, CEP57, SIAH1, RFK, NBEA, INTS13, ZNF217, DZIP1, SERPINB9, SEC22B, PEX13, EXT1, HNRNPH2, TRIM37, PRIMA1, CSNK2A1, VCAM1, KCTD20, NMBR, APPL1, SPATA6L, ROBO2, RIPOR2, ZEB2, CSTL1, KCTD10, MAPK9, CROT, PTGER4, CNOT6, ATXN1, SSBP3, TRA2B, CALD1, KHDC1, TRPS1, CDH2, ZNF506, ZXDB, ADGRG6, SLC12A2, CXADR, UBE2Q2, ARF6, FKBP1B, THOC2, RNF125, TBC1D5, ISG20L2, MAP4K3, TLE4, EPC2, WDR3, STAT1, CDK12, FARSB, BTF3L4, UBE2K, GFM1, SLAMF8, CSGALNACT2, PRP4K, DNMT1, GTF3C3, FOXN2, TAF2, TENT2, CDKL2, TMEM87B, GKAP1, SNX12, ACTL6A, PCNX4, CACNA2D4, DDX27, AGTPBP1, ASCC3, SEC63, TAFA5, LEPR, FGF11, NHS, KHDRBS1, AGFG1, NAP1L4, SLC1A6, SDCBP, SLC10A7, SACM1L, CDK17, PPA1, SLC35D4, LYZ, CCDC50, SPIN4, GNA15, GUCA1C, AKAP7, ZNF721, RAB4A, RBM12B, VPS4B, FNTA, N4BP2L1, GPR34, RECQL, MAPDA, CDKN2C, TNFRSF11B, NABP1, ERAP2, RHOT1, CAST, PHF6, HECA, GBP1, JMY, LZTS1, PM20D2, MEF2A, MYLK, VAMP2, USP3, CDC42SE2, SCLY, NUP54, POGLUT3, PTGER3, RAB11A, MYSM1, WDR82, TMED4, HAUS6, CBLL1, UTP14A, RBAK, TRIM14, TMEM33, HS3ST1, DTX3L, NBN, NPNT, CISD2, SLC25A24, ZNF532, TES, MEST, YIPF4, PNMA1, MARK4, FHL2, TMED7, GORAB, GTF2A1, IDE, ATP11A, LCMT2, SMCHD1, ZC3H4, CACUL1, SSTR1, UTP25, AVL9, MED4, TPM3, ITGB1, ERBIN, SET, TIGD2, SENP7, TTPAL, APOL3, GNB4, ACTR3, PLEKHA1, C17orf58, NSRP1, ANLN, CMPK1, OSBPL8, KPNA6, PIGK, RAP2C, MBNL1, SEZ6, ASPH, RAF1, SFR1, PRELID3B, ADD3, ZNF689, STAB1, HNRNPLL, DDX19A, PRKAR1A, MICU3, HMGCS1, PDE8B, PDGFC, SLC25A51, RRM2, RPS6KA3, ARL4C, CEP76, RAP1A, RALGAPA2, TNNI3K, SNX16, UFL1, CSNK1A1, HNRNPA3, KLHL23, GATA6, ATAT1, TWSG1, ADO, CYTH1, APC, ZC3HAV1L, NADK2, FMR1, ATPAF1, BAG4, ANKRA2, BMP2K, DPM1, TINCR, RNF38, TNIK, MCCC1, LBR, SEC24A, CD44, BLZF1, HEYL, PDCL, ACSL4, SOCS6, ZC2HC1A, TMPRSS2, CD47, KMT2E, CFAP97, CMTM6, MORF4L1, RSRP1, KCNN3, MTPAP, C21orf91, RET, HNRNPC, SLC25A14, CXCR4, CUL4A, WBP11, RAP2B, RPA1, CLEC7A, POLR2B, RC3H2, SPAST, CKLF, TAB3, SULF1, CCPG1, RNF103, UFM1, BPNT2, PAK5, AEBP2, REEP3, C3orf38, GLYATL2, C1orf56, MIB1, TJP2, GNAQ, YY1, ARRDC3, NIPSNAP3A, DEPTOR, SUDS3, ACTR6, UBE2D1, RNF4, STATH, GMFB, ZNF354C, ITPR3, SOAT1, HDGFL3, GIMAP1, CDH3, SMAD1, UBA3, MED13, PIK3R4, CHMP1B, PGM2, NR3C1, DEFB129, MTMR2, GAD1, SUMO1, GTPBP4, ECT2, BLOC1S6, CTDSPL, COPB1, SUB1, NAA16, DNAJB9, CDV3, TAX1BP1, ZCCHC8, DCAF12, RB1CC1, NCK1, RAPGEF5, FBXO22, GLCCI1, CARD10, DIPK2A, FEN1, FGF13, ENPP4, RAI2, IFIT2, SMNDC1, TGM2, JHY, CHORDC1, ETV5, NIPBL, PRPF40A, IL7, PLK2, ZNF585A, SHTN1, WWP1, PAPPA, ENDOD1, ANO8, LEF1, SPRED1, PIGW, ATP11C, KIF27, TSNAX, ARK2N, TSC1, IL1R1, SRP54, YME1L1, CAMSAP2, CYP1B1, CHD1, LCORL, IL7R, DSC2, LRCH1, RCBTB2, CUL3, LRRFIP1, PPP1R3F, PDCD4, NMT2, IGSF10, STAMBP, HDAC9, XPNPEP1, PIP4K2A, POLR3A, IER5, METTL21A, ULK4, RPIA, ATP13A3, TSPAN13, NUP50, GLUL, THY1, B3GALNT1, BIRC6, USP46, NUDCD1, GOLT1B, RGS18, SOCS5, PPP2R5E, EFEMP1, ETS1, STT3B, EBNA1BP2, STXBP3, INTS2, STUM, MTM1, ADGRA3, ITGAM, TNRC6B, EXOC8, GART, FREM1, CCDC91, SLC15A4, PIK3AP1, CDC5L, RIT1, SWAP70, ELOC, LIMS1, BCOR, GPR37, ITGA6, NAPG, CIAPIN1, MYBL1, SLC30A7, SEC23B, TM4SF18, COMMD10, ECPAS, EIF3A, USO1, HADHA, PLOD2, AK7, SOCS4, SLC35A2, SP3, ZNF189, GLIPR1, MORC3, KRAS, CEP350, MICB, CHSY1, BTF3, LNPK, MACROH2A1, CEP20, CCDC43, ATP11B, KCTD3, RFFL, RASSF3, FANCD2, PTBP3, GCNT4, HGF, UBE2D2, WDR1, PAM, PAIP1, NNMT, SNX10, SIKE1, ELMO2, LRRC40, ITGAV, RASA1, DCK, CDC27, PDZD8, MAP6D1, ARHGAP45, PLEKHA8, CEP170, SEL1L, FRMD4B, SUCO, SPART, ZNF33A, ACTN1, PRMT3, ATP2B2, PPP4R2, COL13A1, RASA2, RTN1, SMAD2, PLSCR1, PTBP2, MED7, ZFR, TRIM59, TLR4, MORC2, GK, WTAP, ITGB6, LGR4, ZBTB41, FNBP1L, NMD3, CANX, R3HDM1, YIPF5, RRP1B, KLHL2, SLCO1A2, PHACTR2, EIF3J, GOLM2, HEXIM2, XIAP, LYN, MED14, CHERP, BCAP29, KCTD12, IRAK2, PPAT, MET, XCL1, MICAL2, DHFR2, PTP4A2, AMMECR1L, CCBE1, CAPZA2, PHF3, RNF212, YWHAQ, SAR1A, CPO, ZNF43, APBA2, IFT80, VPS13C, MAPK1IP1L, ANKRD44, ASAP1, PTEN, RAP2A, TFPI, HMGB1, PARVA, MMD, RGS5, ATL1, BMP8B, TCAF1, DENR, TIAM2, THAP5, OSBPL11, KRT4, ADH1B, PLEKHA3, SLC25A43, ATP6V1C2, TFEC, PPM1A, DBR1, ANP32A, ATP2C1, CENPQ, TPM1, TRIM5, ARSJ, SAP30L, CBL, IRAK1BP1, FAM133A, PCGF5, ZBTB44, MNDA, JPT1, KRABD5, KCNIP3, RRM2B, TMOD3, ZNF280C, SLC26A2, PGM2L1, NRP1, FAS, NBPF11, RASSF5, UBR3, SBF2, C1orf21, CNEP1R1, CSNK1G3, ZCCHC7, TK2, DCAF16, DMXL2, MSR1, ZNF813, SNRPA1, HIP1, FRMD8, SDE2, TRIB1, FGG, TASP1, ZBTB38, RANBP9, SAP30, SRGN, PPIP5K2, POLI, SIRT1, SKIC3, LPAR5, ANKRD50, MAP3K8, FNDC3A, DNAJC8, PCDH15, DNAJC10, KCTD9, GIMAP7, CYP7B1, PLPP2, CCDC47, F2RL1, EIF4E3, GALNT7, SLC16A5, B3GNT7, SIRT4, IBTK, QKI, HMGN4, ETV1, PAPLN, BTBD3, C7orf25, KITLG, KDM6A, UBR1, ZNF654, MANEA, KLHL20, CREB5, TLDC2, BCL2, CALHM6, GNMT, CYP2U1, IPO5, RAB8B, CUTC, RAB27A, DDX21, OSBPL10, CRIM1, ESF1, CRLF1, MAX, TGFBR1, COG6, MMRN2, IDS, FAM168A, MRPL38, PRRC2C, PKN2
